Paper: PMC10754134
Gene lists read by software from the paper's tables and supplementary files (Rummagene). Names were converted to human gene symbols, whatever the organism studied; row order is not kept.

Column: ADVS-10-2303807.nxml--DUB
Caption: disorders has brought about the remarkable attractiveness for DUBs as potential therapeutic targets (Table **5**)  Nonexhaustive DUBs inhibitors in anti‐cancer and inflammationUSP1SJB2‐043SJB3‐019AGW7647PimozideRottlerinUSP2LCAHA 6TGUSP4USP5USP7USP8USP9XUSP10USP11USP13USP14USP15USP17USP20USP24USP25USP28USP30USP47POH1UCHL1GK13S6RK73UCHL5b‐AP15 VLX1570 WP1130 AuranofinTrabidCYLDSARS‐CoV PLproDDL‐701
Genes (23): UCHL1, USP1, USP10, USP13, CYLD, USP47, UCHL5, USP5, USP20, USP28, PSMD14, USP4, USP8, USP25, USP24, USP11, USP9X, USP30, USP15, USP7, USP14, USP17L2, USP2

Column: ADVS-10-2303807.nxml--Target
Genes (15): MCL1, XPC, FUS, BARD1, FANCI, L3MBTL1, ERCC1, UBE2N, RNF168, DDB2, PCNA, HR, BRCA1, NR1H2, ALKBH2
